Paper: PMC9177713
Gene lists read by software from the paper's tables and supplementary files (Rummagene). Names were converted to human gene symbols, whatever the organism studied; row order is not kept.

Column: v1.xml-Table_2-Unnamed_0
Genes (31): AGER, ANGPTL4, BSG, CD276, CST7, CXCL10, CXCL17, DPP10, FASLG, FCAR, FSTL3, HGF, IL17C, IL1RN, ITGB6, KRT19, LIFR, MMP1, MMP10, OSM, PLAUR, PRSS8, SCGB1A1, SCGB3A2, SERPINB8, SPON1, TFF2, TGFA, TNFRSF11B, TNFSF10, TNFSF11

Column: v1.xml-Table_3-Unnamed_0
Genes (17): AGER, ANGPTL4, CXCL17, DPP10, FASLG, FCAR, HGF, IL17C, ITGB6, KRT19, MMP10, PLAUR, PRSS8, SCGB3A2, SPON1, TGFA, TNFRSF11B
